Paper: PMC6978524
Gene lists read by software from the paper's tables and supplementary files (Rummagene). Names were converted to human gene symbols, whatever the organism studied; row order is not kept.

Column: 41392_2019_102_MOESM1_ESM.doc-5-Supplementary_Table_S2_Human_Oncogenes_Tumor_Suppressor_Genes_investigated_by_PCR_array_1
Caption: an associated decrease in the G0/G1 population (p < 0.001) (Fig. 1h; Supplementary Table **S1**)  Supplementary Material
Genes (89): ABL1, ACTB, AKT1, APC, ATM, B2M, BAX, BCL2, BCL2L1, BCR, BRCA1, BRCA2, CASP8, CCND1, CDH1, CDK4, CDKN1A, CDKN2A, CDKN2B, CDKN3, CTNNB1, E2F1, EGF, ELK1, ERBB2, ESR1, ETS1, FHIT, FOS, FOXD3, GAPDH, HGF, HIC1, HPRT1, HRAS, IGF2R, JAK2, JUN, JUNB, JUND, KIT, KITLG, KRAS, MCL1, MDM2, MEN1, MET, MGMT, MLH1, MOS, MYB, MYC, MYCN, NF1, NF2, NFKB1, NFKBIA, NRAS, PIK3C2A, PIK3CA, PML, PRKCA, RAF1, RARA, RASSF1, RB1, REL, RET, ROS1, RPL13A, RUNX1, RUNX3, S100A4, SERPINB5, SH3PXD2A, SMAD4, SRC, STAT3, STK11, TGFB1, TNF, TP53, TP73, TSC1, VHL, WT1, WWOX, XRCC1, ZHX2

Column: 41392_2019_102_MOESM1_ESM.doc-8-Gene
Caption: an associated decrease in the G0/G1 population (p < 0.001) (Fig. 1h; Supplementary Table **S1**)  Supplementary Material
Genes (10): ACTB, CCND1, CDKN1A, FOS, GAPDH, HPRT1, JUN, MYB, NFKB1, WT1
